Paper: PMC7806169
Gene lists read by software from the paper's tables and supplementary files (Rummagene). Names were converted to human gene symbols, whatever the organism studied; row order is not kept.

Column: pone.0244567.s011.xlsx-Sheet1-Unnamed_3
Caption: genetic variants reported from the Arab population. The genes and annotations are summarised in **S1 Table**  The table provides details of the ten genes in our database that had top 1% |iHS| scores, indicating positive selection.(XLSX)  Click here for additional data file
Genes (10): ATP7B THSD1 CLDN14 MEFV HSD17B4 MLC1 ABCA1 ADA ABCA4 NAT2
